Paper: PMC2795984
Gene lists read by software from the paper's tables and supplementary files (Rummagene). Names were converted to human gene symbols, whatever the organism studied; row order is not kept.

Column: 1753-6561-3-S7-S81.nxml--Closest_gene
Caption: there are a large number of genes and SNPs in this collection (214 and **3**)  The top ten pair-wise interaction results among SNPs near genes in the "protein complex assembly" gene collection from a logistic regression modelMALT1C6orf10NUP98MYH11ADRB2CAV2APBA1SLC7A7
Genes (6): CDKN1A, CLK1, HLA-DQA2, HLA-DRB1, MCM3, PCDH18

Column: 1753-6561-3-S7-S81.nxml--Closest_gene_1
Genes (9): CNTRL, HECW1, HLA-C, HLA-DRB1, KATNAL1, MCM3, RAB14, TSBP1, TSHR

Column: 1753-6561-3-S7-S81.nxml--Closet_gene
Genes (9): ART5, CENPF, DGKD, DSG1, MAGI1, MYH11, PIK3C2B, PSMD5, SKAP2

Column: 1753-6561-3-S7-S81.nxml--Closet_gene_1
Genes (8): ADRB2, APBA1, CAV2, MALT1, MYH11, NUP98, SLC7A7, TSBP1
